Paper: PMC5758942
Source: Rummagene, which extracts columns of genes from supplementary tables. Genes are given as human symbols even where the study used another organism, and not in the table's order.

Column: ECAM2017-8641535.nxml--Gene
Genes (6): FAS GAPDH FABP4 CCL2 PPARA IL6
